Paper: PMC4192020
Source: Rummagene, which extracts columns of genes from supplementary tables. Genes are given as human symbols even where the study used another organism, and not in the table's order.

Column: v1.xml-Table_1-Gene
Genes (28): AIP, NT5DC2, CASP7, UBAC1, DAG1, OLA1, MRPS33, CASP2, IGF1R, MX1, PMPCA, DNAJB11, HSPB6, GLS, TTC1, CLN5, COX7A2L, CDC27, GOLPH3L, DNAJA2, NUDC, HAT1, IRF2BP1, MESD, ALDH5A1, FRMD8, RPL14, CCDC93
